Gene lists read by software from the paper's tables and supplementary files (Rummagene). Names were converted to human gene symbols, whatever the organism studied; row order is not kept.

Genes (19): KRT1 KRT10 KRT14 KRT15 KRT16 KRT17 KRT18 KRT19 KRT20 KRT23 KRT24 KRT25 KRT26 KRT27 KRT3 KRT4 KRT5 KRT7 KRT9
Column: pcbi.0030130.st001.doc-0-Rate_constant_symbol
Caption: 1. The equations for this SBML-compatible [36] system are included in Figure S1, and **Table S1**  Rate Constants and Parameters Used in the Mathematical Model(211 KB DOC)  Click here for additional data file

Paper: PMC1913098
